Paper: PMC12039975
Source: Rummagene, which extracts columns of genes from supplementary tables. Genes are given as human symbols even where the study used another organism, and not in the table's order.

Column: medi-104-e42005.nxml-Table_2-No
Genes (14): KRT1 KRT10 KRT14 KRT15 KRT16 KRT17 KRT18 KRT19 KRT20 KRT3 KRT4 KRT5 KRT7 KRT9
